Paper: PMC6529573
Gene lists read by software from the paper's tables and supplementary files (Rummagene). Names were converted to human gene symbols, whatever the organism studied; row order is not kept.

Column: fgene-10-00450.nxml--Gene
Caption: were identified as the cause of disease. Families A and B carried the variant PKP**2**  Genetic data of variationsPKP2DSG2MYH7TTNMYBPC3
Genes (5): DSG2, MYBPC3, MYH7, PKP2, TTN
